Source: Rummagene, which extracts columns of genes from supplementary tables. Genes are given as human symbols even where the study used another organism, and not in the table's order.

Genes (176): FDX1, GXYLT2, CFAP97, SNCAIP, SP6, CXXC4, DOT1L, PRPS1L1, ANKRD13A, TTBK1, ZNF783, PDLIM3, BHMT, PTPRE, SNX17, PEX6, CDRT15L2, LCE4A, DNPH1, NLRP13, TMBIM4, HIPK1, GAGE12D, EFCAB7, OR8B4, CORO1A, FAM110A, TP53TG3D, PAM, USP21, OR14A2, QTGAL, LHX9, RNF130, SLC2A4RG, LRRCC1, DEFA6, OR5D13, VPS4A, DIO2, C1QL4, SEPHS2, AGBL4, ANKAR, COPS8, MTF2, CENPF, BACC1, SHISA9, NPPA, PDE4D, OR13G1, MTRF1, RBP5, WDR25, TRIM5, SNX11, DNM1, LOC102723713, CST2, TUBA3C, KLHL3, ZNF146, RASA3, MBD3L2B, LENEP, GAGE12G, THG1L, DDI1, ITGB3BP, MYOM2, KDM4A, HNRNPAB, BMP8A, PCDHGB5, TMEM63C, FOXQ1, COLEC10, VAX1, SORBS2, ZNF565, HSPA4, IZUMO1, SULT1E1, NOTCH2NLR, THY1, WWC1, PCDHB11, BMP10, PRELID1, MMP10, GAGE4, TFPT, TACC1, WARS1, IFNA7, OARD1, EGR2, GNG11, GAGE12E, CEND1, ZNF691, DTX2, METTL3, SFRP4, APOA1, IQCF5, CNR1, KPLCE, PPP2CB, SELENOS, PHACTR4, CIZ1, KSR1, GAGE12C, PARVA, GAGE12F, KRT7, BCL7B, SLC24A5, GAGE7, RNASET2, PALLD, ITGA10, NOTCH2NLC, SMPD1, CATSPERT, ACSL1, ZNF530, EFEMP1, GAGE2B, NAA16, RAB24, GAGE12H, ISM2, SDE2, GAGE12I, NHERF2, GP9, PKP3, OR6C6, RRM1, MOSPD3, FOXH1, TNFRSF11B, CHRNA7, LEPROTL1, VWA7, SLC25A26, NANOS2, OR14A16, ST8SIA4, NOTCH2, SPECC1L, NAF1, ATXN7L3B, FXYD6, PRKAR2A, TPSB2, TRMT9B, PAX6, CD1C, CLXN, KLK3, KBTBD11, CDC123, IGSF22, SMAP2, FXYD6-FXYD2, PRPF31, LINGO2, NUDT5, SCMH1, VEPH1, GAGE5, ERN2
Column: 41419_2022_4530_MOESM12_ESM.xlsx-up_ZNF32_vs_Vector-Unnamed_1
Caption: Supplementary Table 2. ChIP-sequence analysis of the differentially enriched regions of the promoter for SW480-pcDNA**3**  Supplementary table 3

Genes (101): CCDC117, MEIG1, IL19, OR7G2, GPER1, LHX6, CYTL1, HSD17B12, SLFN14, TDP1, TCTN3, NSG1, ZDBF2, ZNF26, IKZF2, PISD, TNFAIP6, ICAM5, ZNF232, PIAS4, OCSTAMP, TRPV1, SIGLEC14, ERGIC1, OR6C70, LEPR, USP53, EFCAB11, ZNF366, FBXO17, AIG1, GCKR, KATNBL1, GPRC6A, TSSK6, CEP19, TSPAN17, EPS8, FNDC7, TMEM171, C1orf53, KRT80, PDZRN3, KIRREL2, SLC13A3, ULK3, RAB3C, LEPROT, KCNE4, PPM1A, PLA2G5, TMEM132B, KIF3A, DCDC2C, SAFB2, FNIP1, PIGX, NDUFA13, RAPGEF3, TLR1, LIPN, PICALM, ANAPC5, OTUD3, PLA2G2E, NICOL1, VASN, SAMD3, FAM107B, SAFB, PKP1, MYBPHL, PUS10, PNPO, UBASH3B, WNT9B, LAMC1, RRP12, RASL12, PDGFD, DENND6B, BMPR1B, CEP152, FBXO34, HPD, FDX2, SPATA2L, KISS1R, PRDM9, POLQ, RAPGEF1, ERVMER34-1, FAM234B, IGFBP2, SLC25A12, FNDC4, GJB1, MDFIC, MAFG, IGLL1, OR2A7
Column: 41419_2022_4530_MOESM12_ESM.xlsx-down_ZNF32_vs_Vector-Unnamed_1
Caption: Supplementary Table 2. ChIP-sequence analysis of the differentially enriched regions of the promoter for SW480-pcDNA**3**  Supplementary table 3

Genes (1731): PLCZ1, HNRNPL, SLC35D2, PPP1R15A, HMGCL, MKRN3, STYXL1, MIEN1, BUB1B, TMEM270, CD22, SUSD4, NAF1, RSPO1, STUB1, GPR20, CSF2RB, NAGK, RSF1, MYH11, SELENOV, DUSP7, PABPC4, HBD, LDB1, MST1, UBFD1, VARS2, SERPINA10, SIGIRR, GOLPH3, CD200, CHRNB2, MYL7, MFGE8, WNT10A, BMP1, BCL2L14, EFEMP2, BAIAP3, CLCN7, TMEM52B, ZNF431, LILRA4, FOSL1, D2HGDH, NEU4, TNFRSF10C, ELN, GOLM1, PDHX, TYRO3, ADM, PKNOX2, CD160, UQCRQ, NCOA3, TSPYL2, SEC24C, PPP1R42, KRT80, SLTM, PRSS22, CACNB3, DACT1, SH3BP5, PNPLA6, MYH3, SEMA4D, DRC4, ABCC6, ZBTB46, TMEM131, ALCAM, SMUG1, GUK1, SRC, FOXE1, ITGA7, LRCH4, HBB, CSNK1D, DNAJB5, HS6ST3, SELENOF, GPR68, SPHK2, HYAL1, RGL2, DYNLRB2, TUBB2A, TM7SF2, LZTR1, NME6, SNRNP35, CIRBP, SERPING1, C16orf54, FECH, SYNPO, PEAK3, EMC2, KLHDC8A, GUSB, SMPD3, SLC35E1, TAS2R5, FIBIN, IRF7, TAF6, TMEM229A, DEAF1, GRIK4, TSACC, PORCN, PLXDC2, CC2D1A, ZNF584, ELOF1, RPS6KA2, SIX1, DAZAP2, OGA, TRPV3, RFC1, OTX2, PCDHB12, TAPT1, OR10G8, MKRN1, GALNT17, NSF, OGFOD2, CUL4A, MTERF2, ICAM3, BTD, SLC25A1, NDRG1, COL7A1, TECR, PIP4K2A, HS1BP3, PCOLCE, PLXNA2, MAPKAP1, GPR150, ARPP21, FADS3, PCBP4, GCLC, HERC5, RBM39, ZFYVE27, GLIS3, UBAC2, PACSIN1, BAG5, SMCP, CLIP4, UROD, SAMD12, TMEM170B, PRSS27, NOS3, IRF6, CELSR1, KAZALD1, ZNF516, TNNC1, ZNF575, IL19, PDZRN3, GPX1, NGLY1, VTI1A, TFR2, EPAS1, MRPS34, QTMAN, OMA1, RCVRN, ZNF672, DPP8, NKAIN1, MYO7A, CARMIL2, MEI1, TCF25, GCKR, PLD1, NHERF2, RASGEF1C, FCRL1, PSMA3, LMBR1L, INTS10, MS4A1, CASP5, SLC4A2, DTX3, DUS1L, LLGL2, ZC3H7A, SERPINE2, L1CAM, TAMALIN, ZC3H12C, RIBC2, SYNE2, KDM5A, CARHSP1, SLC12A4, PYDC1, PKDCC, KLHL6, OR1N2, ATP2B4, ARRB2, AAMP, TNRC6C, WDSUB1, RP1, ZNF214, ZNF391, NCK2, SIRT2, ZFP64, GNB1L, SLC35F6, RFX2, PRUNE2, WNT4, OR10H5, GYS1, ICAM1, LRP6, PHF8, DGCR6L, NCBP3, MBD3, PHKG1, CDHR5, KCTD21, TPCN1, AGBL2, IRF5, TSPAN18, GATA4, DPT, EBF1, TRIM17, ING5, C9orf78, PTAFR, RBMXL2, TGIF2LX, TCAF1, FGF4, ZNF649, PCM1, EPB41L3, PRPF40B, RPH3AL, HABP4, SYT5, ADGRE5, RMP64, CFAP65, CAND2, YBX2, FGFR4, SLC5A9, SORCS2, ATP6V1B2, ACTR10, KHSRP, RRP12, KANK4, FOXO4, ABCB4, LAMTOR2, IMPA1, SLC22A1, COL3A1, SCAMP3, MYO9B, ANKRD28, CRYBG2, KCNG1, NLRP10, KEAP1, SIL1, ARHGAP5, PELP1, SMR3A, KCNN1, RBM17, PIGO, RRBP1, FKBP8, C10orf90, PSD, EXOC6B, NMRK1, CR1L, NTM, CDC42EP3, ITGB7, UGT3A1, ZAP70, SHROOM3, ARHGAP9, RPS27A, CEP250, PTPRS, NELFCD, RHOT2, PMP22, GDPD5, ANO9, S1PR3, TRIB1, CHD3, CFAP107, PDK2, ZMIZ2, C8orf33, BACE2, ZNRF4, FASTK, SHISA5, C4BPB, MROH7, HIKESHI, CEMIP, FAM181A, OSBPL9, OTUD6B, RAB4B, MAP3K3, IL17RC, SLC25A28, MESD, HRH1, EIF4B, REEP2, SHANK2, PLEKHG6, OTP, MUC12, PRR29, ZNF384, FAM161A, WBP2NL, SLC4A4, FGF22, MOV10L1, SCAMP2, CD9, FGGY, PRNP, AURKAIP1, HEMK2, IFI6, FCAR, OSGIN1, COG7, CYSRT1, OR11A1, CALHM3, RGS11, DNPEP, PRR23D1, USP44, FOXN3, FAM222A, SLC19A3, NKX2-4, HIF1AN, LSM4, SMAGP, FUT1, SLC5A2, RNF44, SH3BP1, TBC1D10A, PAX6, TNFAIP8, PIANP, SLC7A9, HERC6, PLEKHG1, DPH2, FAM185A, NR3C1, REC8, TRIM21, CIRSR, TP53AIP1, TMEM205, DPM2, FCRL2, SRD5A1, ATP6V1G1, RB1, SPTBN4, GALE, HGSNAT, RSPH10B, ACADVL, HMX2, NANOS3, PRAMEF1, SIMC1, LCE1B, CHD8, ANKUB1, LCE3A, SLC9B1, KATNBL1, CCDC178, NUTM2B, OTX1, FBH1, MYT1, BCL6, COTL1, PROC, OTOR, CROCC, ALKBH3, HACL2, GDA, CA4, MYH14, ACHE, DHPS, MRPL43, GTF3C1, MUS81, B4GALNT1, TSPAN13, MAP1B, LNPEP, CCDC80, KAT7, C6orf132, MRFAP1, LRFN3, MAP2K3, COX4I1, PHYHIP, PNKD, MS4A6A, NPIPB4, IL36RN, BSDC1, DNAJB14, SLC67A1, PAX1, BTN2A1, CUX1, RBM19, CEP164, ADAM28, API5, NSRP1, TNIP2, TNXB, ADAMTS16, IRX5, CP, UGT2B7, GRM2, OTUB1, UBR7, VCAN, ZNF217, APBB2, KCTD3, ZSCAN5A, ZNF707, IFT122, METTL2A, ZNF829, LOXL2, TBX4, LRP5, TASL, PITPNM1, DDX55, IDS, FIZ1, WBP2, SYT9, ANKRD27, KLHL17, SV2B, LOC730098, ROGDI, SLC60A1, CST9L, RPGRIP1, GORASP1, OPTN, OR10Q1, NLRP7, HPS1, PRKCH, SLC8B1, RASA3, SULT2B1, SMIM29, SLC38A7, USP15, CCDC13, SST, TCF7, DHRS2, ERBB2, TOM1, GALT, COQ10A, FAM193A, FMO3, ZFPM2, CYB561A3, NTHL1, TSPAN5, KRIT1, GPR37, TOP3A, DPY19L3, STARD3, EYA3, PNRC2, FHIP2B, OCEL1, TAF1C, GPD1, TMEM119, ZNF836, ARHGAP21, MUC4, MAP3K19, TMCO6, GPR137, C1orf116, NPY2R, OR2AT4, TMEM187, IRX4, VAMP3, VPS26C, NCALD, POC1B, HHATL, MXI1, DISP1, SLC51A, CLCC1, GBP3, ATP5MC1, TSHR, KXD1, CHPF, CDC16, HSF4, MICALL1, STIM2, DDR1, VAT1, COL20A1, ST3GAL6, LOXL3, AGAP3, SHISAL1, FAM167A, SLC35F4, PRDM11, DENND2B, PRKRIP1, CFAP57, MRPS10, GPS1, STX1B, KLK11, ZNF347, ACE, GPX7, SACK1E, EGFLAM, PIP5KL1, ACTL6A, FUT2, CIZ1, PHAF1, WHR1, DVL2, CDK16, C7orf33, MRPL28, C22orf15, RIC8A, WDR90, REPS1, MTMR11, BST1, GSE1, SLC25A3, CA5A, KNSTRN, ALDH1L1, KRT8, ZNF609, CLIP3, ABHD17A, SMDT1, TRPT1, PLOD1, CCNL2, DAGLB, SPATA20, ZNF772, JOSD1, LMO3, TMEM161B, ZNF236, CNKSR1, SLC35E2B, SNCB, AGAP1, NCKAP5, HNRNPUL1, IGF1R, KLF12, DDC, ZNF394, SEMG2, PLCB2, CSNK2B, SH3PXD2B, MYG1, HAND1, PFAS, BACE1, MKNK1, ASPG, NMUR1, OR5AS1, RGMA, AKAP1, TTC6, LIMD1, SUPT6H, SNED1, KCNC1, ITFG2, S100A10, SUFU, MPRIP, GFPT2, TGIF1, RBM7, CDH20, TKFC, OR10W1, FGF17, ABHD6, TMEM178B, ABCA2, C1orf159, GTPBP2, SETDB2, GGCX, PPP6R3, WNK3, LCLAT1, PCYT1B, FRMPD2, ADGRG5, DOK1, RXFP4, MTCL1, VPS33B, PREP, OR6N1, FBXL15, ZFYVE28, DEF8, PWWP3A, CCK, SLC25A48, PIN1, LAMB1, BEND7, S100A9, CR1, NPC1, TBCB, CHID1, GPR158, TMEM268, KLHL12, MGAM2, WDR47, FOXD2, KIF13A, PRMT5, GBP7, ST6GALNAC6, OR7G3, KLF16, ZNF286A, CCDC12, DENND1C, IQSEC1, SOCS5, RMC1, SEMA4G, CNGB1, ARHGAP27, SCTR, P3H1, ALDH1L2, ZNF101, PRDM4, SDK1, WNT2B, KCNMA1, CLDN12, XKRX, FAM174C, IDH3A, THEMIS2, IHO1, OR1I1, ZNF32, STK32B, IL17F, LAMA5, FMNL1, PIEZO2, TANGO2, NTRK1, SH2D2A, OR11H6, ATAT1, G0S2, DUSP22, RNF220, CUEDC1, ZNF581, SLC39A4, ZP1, KLK4, SSB, NABP1, HID1, IL2RA, PDE1A, DDX39B, C3orf49, RALA, OR2V2, PRR11, ZNF251, GGN, FOXA3, KLK10, OSBPL2, CIITA, ZNF141, MAGI1, SMAD1, PET100, FBXO38, VSIG1, ANKRD54, FAM110B, TNNT1, CLDN19, IL17RA, YJU2, BACH2, UBE2Q1, OTUD1, SHLD2, UBE3D, PFDN6, CTDSPL2, MTRR, FAM13C, ACAD10, TALDO1, PSMB2, FPGS, FAM220A, PKD1, CNPY4, RASD2, SPATA18, ABCC8, RPAP1, XYLT2, TMEM218, SAMD14, RECQL4, ARHGAP4, EPHB6, SLC37A1, GPT2, BCAS3, NMNAT2, PRR23E, TBKBP1, SIGLEC6, BICD1, CD180, KCNK4, CBFB, USP36, SMARCA4, HSPD1, TERF2, MYO1D, RCOR2, APBA2, IVD, VPS35, CCNC, KIF2C, ADGRB2, PCGF3, COLEC11, TMEM250, BOLA3, NOL6, SLC13A5, SNX21, PIGV, TMEM254, YY1AP1, PHF12, SGSH, TUBA1C, HECTD1, DPP7, CCDC92, SHCBP1, KRTAP1-4, IDH3B, TEX261, SLC39A2, BRD2, RIOK3, PRR4, AMFR, KDM3B, NR1I2, PLCD3, LYL1, IL1RAPL2, WDR81, MESP1, SLC7A7, CYLD, GPRC5C, OLFM1, SLC12A9, RAB12, SCPEP1, HAUS5, ZMYND19, SFI1, R3HCC1, RSRC1, ANKH, ZNF592, KRT28, DNAJB8, WDR1, CBX7, PTPRU, ACTL7B, SCRG1, RFFL, ECHDC1, IK, ETFA, NASP, BSCL2, ZDHHC4, MYBL2, POLR1F, TBC1D14, MCCC2, APOB, SCN4B, ANO4, ARHGEF15, AREL1, USP40, TRHR, TRPA1, CCDC68, FAT4, RNF5, ALG9, ZNF226, CAMK2B, ERC2, EXTL3, TNFRSF12A, ATP7B, OGG1, UBE2M, ARAP2, BCL2L1, ZFP41, USP10, OSBP, FAM124A, NAP1L1, SLC13A3, DNAAF9, TP53I11, TMEM98, SKI, SYMPK, CNTRL, TBX1, OXLD1, NADK2, SRGAP3, USP13, ANAPC2, SMPD1, CYP2A13, IKBKB, FGF11, SERPINA6, F10, NXPE4, DMAC2, CTDP1, MS4A14, SRM, PROM1, SPRR3, YJU2B, PHF11, TACR1, RET, ZNF212, TOMM40, MFSD1, CLBA1, DBNDD1, CLDN4, EDDM3B, POLR3H, RHOV, PRDM1, DENND4C, ITGB4, ZNF703, CIBAR2, RACK1, WIPI2, PRAM1, SLC37A4, CD84, CYP2S1, STK35, MOB2, BCAS4, OSBP2, PNPLA7, LARGE1, SEPTIN9, MYL5, CNOT4, REM2, IQGAP2, PRND, SMTNL1, SLCO2A1, ATXN2L, SH3YL1, MAP2K7, LYPLA2, LRTM3, CXorf38, CEP170, SNTA1, LPCAT4, ZNF274, NTRK3, CCKBR, SLC38A1, RHBDD1, MRPL23, SERPINB9, COQ6, SLC25A22, HNRNPUL2, NAT10, BRME1, RFX5, CLXN, SLC26A11, H2BC4, EDDM3A, SLC37A3, PDE8B, LAYN, PLPPR3, KHNYN, NFIX, COX11, ESX1, SLC41A3, RASGRP2, HMG20A, PGM3, ARHGEF1, SDSL, ST3GAL4, APOA5, ZIC5, SELENOW, PBXIP1, AQP1, ACAP3, DNAJC22, GNAT1, CDK13, C5orf15, SLC16A9, SUN1, IRGM, SPI1, VSTM2L, LHFPL4, SHOX2, CPNE1, ATM, ETFDH, FBXW10B, SLC6A1, FOXN4, ZNF487, FBXO25, POLH, RHBDD2, CHD6, F7, GSTCD, ITGAM, PGLYRP4, RBM45, GNG11, KCTD2, SLC11A2, EPN3, SYF2, ATXN7L1, CFAP410, SUN2, ACOT11, LRRC8E, DLGAP4, FOS, UBE2Z, MILR1, DIXDC1, ASRGL1, PPFIA3, S100A8, ITGA11, UQCRC2, SRP14, RXRB, PRR35, DUSP5, HAL, SLFN12L, MED15, TAC4, YME1L1, SEPTIN2, GFY, MC4R, HEMGN, OBSCN, PPP5C, TPM2, ZFP28, ARMC5, FBXL8, ELOVL7, SLC26A9, PIK3AP1, CSNK1E, OR6C4, SEH1L, ST8SIA1, COPZ2, IGLL1, RABAC1, TSC2, FEZ1, DMRTC2, COX7A1, PHOSPHO1, FAM131B, MAP3K6, COX7A2, DIPK2A, PIGS, CCRL2, ADSS1, ZNF385D, EPHB1, RTL10, OSM, TMEM144, NR2C2, ZNF407, JMJD8, SARDH, MEGF11, KAZN, NPTN, ABCG4, ZNF285, RUNDC3B, HAO2, GPSM2, ISCA1, RASL11B, TOR1A, PDE4DIP, AVPR1B, NOXO1, IL3, RPS16, ATF7IP, CCDC28B, MYCBPAP, BABAM2, CRTC1, RGR, SERPINF1, PIK3C3, MUC21, DMTN, SLC35A3, FADD, TPMT, OTOL1, PHACTR4, EPHA4, CHRNA3, NFATC1, TRIM54, ROBO2, ZNF641, MAP4, DUOXA1, ACY1, VPS51, KIF5C, PTK2, DNMT3A, NBEAL2, H4C16, OR10T2, PIAS4, EPN2, KIAA1671, TEDC1, RBPMS, NRG1, NRXN1, COL9A2, KRTAP11-1, CDC42, INO80, SSH1, BCL7B, ERGIC3, RPS25, PARP6, MTFR1, CSF3, OR1C1, LMF1, RFNG, SHF, POLR3C, PPP4R1, LMBR1, SDR16C5, PITHD1, SPATA17, SARAF, ZNF692, RGSL1, RASGRP3, SCARF1, TIMMDC1, ADAMTS6, RGS19, STYXL2, TMEM74, CCDC180, ALDH3B1, FGFBP1, KLHL35, RSRC2, CCDC159, ALDH4A1, CDK20, ABLIM3, DUOX1, ALDH5A1, TRIOBP, PRKCE, RPUSD2, SNX11, ZPR1, GNG13, C3orf22, EEIG1, MSRA, IL23A, AS3MT, ODAD1, ZMPSTE24, MSH5, RALGPS1, CSNK1G2, ISOC2, CHGA, C3orf52, LIPM, SIRPD, MYT1L, RAB17, CETN3, LYPD3, INTS15, EHMT2, COPZ1, POFUT4, EPS8L3, APEH, FAM167B, HLA-DPB1, CELF1, RPL23, GCDH, GTPBP3, BCO2, ITGA6, INTS12, SLC1A6, CNN1, NAGLU, SGSM2, GPR176, PDE2A, BRD8, ACTL7A, MAGEA4, ECHDC2, HPN, UBIAD1, ARPP19, PFN2, GDF3, HECTD3, PLXNB1, RAD52, TICAM1, FUZ, ZNF395, MAPK8IP3, ETS1, PEX5, CBFA2T2, BRCA2, CEP15, CYP46A1, FSAF1, ATG9A, ABHD12B, LCAT, EPS8, STK32A, AEBP2, KPTN, SUGP2, TTLL4, IGSF9, CAPZB, RPL30, DFFA, CRYAB, DAXX, OR7C2, SOX21, MLPH, RPL18, ITPA, SIGMAR1, ERLIN2, CEP170B, NRP2, PRICKLE3, WEE1, FOXB2, R3HDM1, EARS2, FADS1, GATA3, RHEB, TRAK2, AFG3L2, ITGA9, FERMT3, SRRM2, LUC7L, ZNF521, CNMD, TAGLN2, ZEB2, CCSER1, TMC4, KRTAP1-5, HEPACAM, PCNX2, SEMA6C, RNF130, DEFB129, NAT8, CALML6, GALM, KCTD11, RTL6, DROSHA, TTLL3, EMID1, MAPK1IP1L, GNAI2, SMIM28, FOSL2, PRR32, ABL2, PLCH2, LARP1, ABHD11, SSC5D, TMEM106C, GAA, DHDDS, KCNJ4, MMS19, ATCAY, SLC25A4, NGRN, CC2D1B, CAD, ATP1A1, ENTPD2, CRYZ, NISCH, TESC, PLAGL2, P3H4, DHRS7B, ZBTB4, PGLYRP1, CD59, HLA-DRB5, DECR1, ACCS, GCGR, VGF, AIDA, ARFIP2, SPATA2, AP1M1, UQCR11, HNRNPLL, ETV2, EGLN3, STOM, IL15RA, NLRC5, PM20D2, DHX30, CIC, SLC3A1, CCHCR1, FCGR3B, LTBP4, HOXC13, CBLN1, DEPDC5, PRMT1, TMEM221, KRTAP21-1, ZNF362, DBN1, SLC10A1, TMEM18, FZD10, ZSWIM8, THOC5, FXYD6, SCN2B, TPRG1, IL32, C1QTNF2, TMEM94, LPL, SFXN3, FBXO48, GH2, SLC4A7, ABCF2, C1orf216, MTMR3, NXPE3, SPAG7, EHBP1L1, SOX17, OR5B21, SEMA4A, ZCCHC14, KREMEN1, TCOF1, PKN1, TMEM9, GLI4, CCDC30, KCNS3, LY6D, RSPH10B2, FSIP2, ZNF853, PIERCE1, NDE1, NCOA6, PTPRB, PTPRJ, GARIN5A, GNA11, DGKZ, LSS, CLRN2, ZFAND6, CCDC9, CES1, CREB5, CCDC32, SLC40A1, INSYN1, MIB2, ARHGAP26, SCN1B, SEMA6D, B3GNT3, DUOX2, NFIA, STK11IP, WDR18, FAM78A, UBASH3B, ADGRG3, DYNLRB1, C4A, SACK1D, CYBC1, TM4SF1, DLGAP1, WASF2, TMEM213, OR6T1, KCNA7, PEX12, DCAF6, CNKSR3, MYO5A, ACOXL, GHDC, OR10C1, NPRL3, OSBPL8, MCF2L, FAM47B, RBL2, STKLD1, FRYL, PRMT7, FLNB, CTSH, MGST3, NCAPH, ZNF527, ALG2, PYGB, CARF, TMEM139, TANC1, OR10Z1, PLEK2, PIGQ, CAMK2G, AMDHD2, FBN1, ABCB5, ADPRH, PAK1, DLG1, PSG4, ARL4A, LMO2, TATDN3, IL17D, MOB3A, PDGFA, XPO6, ATP6AP1, MAGI3, SEPTIN6, GALR1, SLC15A1, PAICS, WDR13, CD3E, OR1L1, COQ10B, TENM4, AGER, CDK5RAP2, NOL3, MKI67, FANCM, TSSK1B, CDK5R2, DNASE1L2, MCM2, PDXK, SLC6A13, ITGAX, MLXIPL, KLHL30, CCR7, ELK3, DDX11, BMP2, TNNT3, PPP1R18, LTF, TXNDC2, TBL2, ZC3H4, TGFBR3, HSD17B4, NGEF, TNFAIP3, SERP2, PRSS21, ALAD, DSG1, NAT14, PTPN7, NFKBIE, FEV, ZC3H12A, MVD, NDUFS3, TRIM47, TRPM4, MOK, SLIRP, GAS2L1, GFRA1, PTCD2, AZIN2, RUFY3, DNAJC27, RAPGEF3, ASCC3, ACSF2, ENOSF1, TCF20, CAPN5, CLU, KIF19, FGF20, CCDC124, SEMA6B, MICALL2, HEATR4, RGS12, DNAH9, OR10A7, LRRC41, ADAMTSL3, GDPD4, WDR73, RFESD, MPPE1, CPSF4, BRSK2, TUBA1A, ZNF771, ARHGEF7, COL8A2, TSSK3, NRG2, MAGEA12, ARSB, USP7, DUSP15, TSHZ3, MRPL15, KCNAB2, SYTL2, NOD2, TMEM216, CCDC14, CKB, TLE3, USH1C, SMIM22, PSMD2, XPNPEP2, SLC35F1, SPATA31H1, PMF1, REP15, COXFA4L2, ENTPD5, GSK3B, DNAH14, PCBP1, USP5, MDC1, IP6K2, ZNF524, KAT14, C11orf21, COQ3, DICER1, PLA2G15, RNF145, PTP4A3, IL4R, ENHO, GRHL3, SBSN, ALDH1A2, NUDT22, RBMXL3, LRG1, SEC61A1, ZNF365, SPEG, WWTR1, PGRMC2, SLC1A3, OR8D4, NECTIN3, CATSPER4, TWF1, GBP1, CRYM, SNRNP200, GPR160, C9orf152, SLC25A45, SLC50A1, RPS6KA4, NUDT14, TNK2, SDC1, CLDN6, WIPI1, ADA, MINDY2, ZBTB17, ADAM11, LILRB2, FOXS1, TMEM201, MTA2, ATOH7, B4GALT2, SPINT1, TMEM184A, SPATA3, USP14, ARRDC2, RCN2, ANXA9, SALL3, C22orf39, LIAS, EHBP1, OR9G1, AMD1, NACA, SMIM21, CD38, PPP1R8, SLC27A5, MYL12A, IVL, MTCL2, KIF1A, RBM33, PLP2, SLC39A8, TNFRSF13B
Column: 41419_2022_4530_MOESM11_ESM.xlsx-up_Colorectal_CSCs_vs_bulk_cell-Unnamed_1
Caption: derived from CSC-pCRC1, CSC-SW480 and their corresponding bulk cells are included in Supplementary Table **2**  Supplementary table 2

Genes (842): KPNA6, ZFP42, CSMD2, SYNGR2, OR8I2, LHCGR, TNFRSF25, PRKACA, NFE2L1, HIPK1, TPM1, RASIP1, ANXA5, APOBEC3G, VIM, PTPRR, CFTR, PRSS55, NMT1, OR52L1, LDHB, TTYH3, GNA12, MAPK6, SCRN2, SLIT3, NEK11, PCBP3, M6PR, SEPTIN7, MYLK3, TNS3, OR1D2, KIF26B, GIT2, GSTA4, CPZ, DHCR24, H6PD, FYB1, ROBO1, HSPA8, CLSTN2, KIAA0930, SEC14L2, UROS, MARK2, ZNF737, POLE, AHNAK2, EEF2, TRIP10, KRT35, HNRNPA1, LCMT2, EZH1, HYOU1, RPL22, PRX, PRPH, ATP13A2, CFAP300, ABCB6, ARSI, MTSS2, RPL13A, GPATCH8, PKHD1, INTS14, TMEM161A, SEC61A2, NECTIN1, RPL6, TRMT6, RPL15, LAMA3, AKAP13, ANKRD65, SHISAL2B, F11R, ENO1, GJA3, EHHADH, LRRC10B, RABL3, RPL17, MTF1, ADGB, PTPRE, GPM6B, KCND2, INTS9, DAZAP1, DCAF12L1, SFT2D2, ZNF517, CD74, UTY, HLA-E, MSH3, NAPA, HACD1, CDK19, PNPLA8, CD33, ARHGAP11A, CA11, RNFT2, PLCL2, PRPSAP1, ZBTB14, GARS1, H4C11, DLX1, MAPKAPK3, PCDHB15, TTYH1, TMEM51, CORO1C, GPR45, ERCC2, TLE1, CYP4F11, F5, SHC2, SGK1, PPP1R37, MBNL1, HOXB8, SLMAP, OR8B8, CHP2, VIRMA, GTF3C5, WARS1, GCLM, ABAT, NMNAT1, VAMP8, CTTN, SNAP23, OTOP1, KRABD3, HNRNPD, PSMD13, STMN3, SYNJ2BP, KLB, TTC33, EMP1, MRPS7, AKAP8L, TTC22, TXNDC12, FAM120C, FGL1, RPL38, EML1, LIMD2, SCAMP5, ZBTB47, CTTNBP2NL, RANBP3, DTX4, HHIPL1, UTP3, PPM1M, TF, LRRC55, RNF207, RNF213, CLCN5, USP9X, NEIL1, NRSN1, GNPDA2, CREBBP, SEM1, FBL, DAB2, KCNA1, UBR2, RPL3, AP3D1, PON3, ZMYND8, PCDH9, AARSD1, ZNF777, MBD2, POLR2E, CCL22, BNIP5, NAV1, SDR9C7, LYN, KPLCE, EIF5AL1, CFL1, CCDC136, PRKAR1A, CYP11A1, SCN11A, PPP1R1A, MTO1, SLC8A1, SNRNP70, YIPF6, ITPRID2, RBM5, P2RX1, SRSF9, ACTN4, TMEM222, ITPRID1, ANKRD11, ATG14, PGD, SLC6A6, SLC39A1, ZNF227, ITSN2, SLC25A42, CD276, ANKRD34B, IQSEC3, RAB44, PGK1, VWF, LDLRAD4, ARL6IP6, CD81, WRAP73, HDAC9, ITGB6, CNOT1, RHBDD3, NPFFR1, RPS19, PTPRG, B3GALT4, GJC1, VANGL1, CASS4, KRTAP19-5, LRRC51, ZHX2, OGFOD1, STT3A, SFSWAP, KIF20A, HDLBP, ECHS1, SLC46A1, SH3RF2, ADAP1, SLC6A18, ADAMTS10, CNTN4, ZNF667, CNNM3, NEUROD4, EIF3B, FAM227B, WDR12, CPQ, ZBED4, MTX3, PPP1R3D, WDR82, CCM2, ZRSR2, POTED, NEMP2, C10orf53, NUP98, BACH1, STK32C, COL4A3, KARS1, PRSS53, PRPF4, CCDC74B, TRPM7, MTUS2, STAT2, VKORC1L1, JAM3, TREML2, FAM216B, GRK4, JMJD7-PLA2G4B, YKT6, TTN, OR13C4, TKT, MYOD1, RAB20, PRPSAP2, MSL1, ARFGEF1, SWT1, PRAP1, SNX20, ZXDC, NUP155, TIMM21, PHC1, SLC39A13, ANO10, VIPR1, PLEKHF2, FLNA, CAV2, BLOC1S1, SLC35B1, OR6V1, LLGL1, TEAD4, ZNF579, USP16, JUN, BMP3, CALR, PHYKPL, DRG2, ASAH1, IRX3, ZNF827, BACC1, EME2, DYNLT5, CDC42EP2, SPRED2, SACK1H, SCAND3, AP1G1, ZNF169, NCOA2, ZBTB6, CALML4, CCL21, NAIP, DHODH, MTRFR, CAVIN2, DNMT3B, ARPC5, DPYSL5, CHEK1, CPNE3, KRTAP4-16, SLC25A18, PPEF1, SP140L, DCAF5, LGALSL, CLSTN3, EIF3E, TRIM16, GNAL, ERC1, RXFP3, CRELD1, CSNK1A1L, OR8D1, MACO1, TVP23B, NPEPPS, TCTN2, FAXC, HLA-DOB, FGD2, EIF3M, KNDC1, KIAA1210, CABP7, ECI1, FBXL17, DHX15, WWOX, OR6X1, SKAP1, BORCS5, RNASEH1, ZFP69B, S100A2, CADM1, ZC3HAV1L, USP35, MIA2, FTL, POU2F2, ANP32B, CST9, PKP4, UBALD2, NR1H3, PSMD11, MS4A15, KCNQ3, AP1G2, FBXW7, PPP1CA, SPAG5, LYAR, MRPL22, KRTAP16-1, ABRACL, NFRKB, COX5B, FAM222B, TTC39B, DDB1, C6orf15, CRYGS, SNX15, ALKBH6, HELZ, RPL8, PXMP2, DNMT1, ABCA3, ATAD3A, NSD1, DZANK1, MZT2A, MBD5, ABCF3, EEF1D, SART3, PTPN11, CLTC, PLAUR, PCGF5, CIBAR1, RPL7A, BMP5, JAKMIP2, GRAMD1C, TESK2, TRAF1, GSTO2, TBL1X, SORBS3, LIMK1, KDM2B, OAZ1, SMARCAL1, CBX2, SATB1, DPP9, BPIFA3, NDUFS1, YTHDC1, SLC25A33, PHC2, SIAH3, WASL, SCLY, WDFY1, SERPINH1, TRMT44, KIF3A, ARHGAP44, HM13, TAF8, MAPK4, ANKRD9, TCHHL1, PINLYP, ARPC4, HERC2, MYH9, IQGAP1, AP4B1, CYBA, RUFY1, ALDH3A1, LARP4, ARMCX2, SH3TC2, HTATSF1, TEX2, LHX3, IDH1, OR2C1, NLRP12, DOK4, GSDME, ALDOC, KCNJ6, ANAPC5, BAG3, ZDHHC17, DCTN3, TBC1D2B, ZNF71, DIPK1C, CNOT3, PITPNM3, NFKB2, PPIL6, ZNF446, SEC31A, MRFAP1L1, PPFIA2, PRDX4, RBFOX3, ABTB1, TECPR2, CLEC14A, P4HA3, NTAQ1, ELOVL6, MRNIP, SPMIP4, SNX30, ZFP90, B3GNT9, MAN2A2, ALYREF, PDCD6, AADACL4, FRG2C, GATB, DLG5, DRC8, MAPKBP1, VRK3, OR10G9, CENPC, CCT6A, ELAC2, ADRB1, ALDH7A1, SAA2, EXOSC7, GPAT4, ZNF419, CD247, NLRP2, CPNE2, SGIP1, TMEM127, MECOM, B4GALNT4, LGI3, USF3, ABCC5, SLITRK2, GLP2R, HUWE1, PRELID3A, YBX1, ZNF7, AAK1, NTPCR, CLRN1, POLR2G, ADORA1, FOXD4, VAPA, TMEM167A, VWCE, UCK2, STK25, KCNK12, SULT1C2, DYNC1H1, FMNL3, MPST, OR5L2, LILRA6, CAGE1, CD8B, HMOX2, UNC13B, FLRT1, WDR6, HSP90AB1, GASK1A, PRG2, HS6ST1, OR10S1, CRISPLD2, RPIA, OR1J4, SPG11, E2F4, NARS1, TLCD2, ANKLE1, GNAI1, C11orf24, ZNF317, SMG7, DPYSL3, PRRC2C, KLHL36, ZMAT4, PUS1, ASIC3, CLIP2, SCN1A, P4HB, NT5C2, SLC22A8, SPICE1, CCAR2, CD44, HNRNPU, UTRN, EGLN2, BAZ1B, BIN3, CYSLTR2, UQCC1, TNNT2, DCTN5, DIP2C, BEGAIN, DENR, BEST1, UNC5D, ARHGAP20, USP31, CPSF2, IGF2R, GSG1L, TNFRSF21, ABRA, ONECUT2, FKBP9, SAG, SSH2, MAP3K10, LMLN, LRIT1, SAXO2, SLC4A1AP, ITGA3, SMG1, LGALS9C, CT55, PCDHB13, KCNF1, MAL, CAPN13, ZC3H12D, PEG3, SYNM, RNF166, EPHB4, PF4, OTULINL, ACSS3, ZNF263, PFKP, HOXC6, USP54, MGAT2, MEX3A, ESM1, HDAC10, EMP2, BAAT, MFAP2, FOXF2, TERT, ESRRB, SLCO4C1, MAN2C1, MATN2, MED22, ATP2C2, CASP6, ARL10, ATP2A2, DCAF11, HAUS2, ZNF596, VPS16, TMCC2, NFS1, FIGN, NDFIP1, CDC73, PACS1, PAPPA, CACNA1F, RAB1A, CRY1, GPC2, PABPC1, KPNB1, PHIP, CFAP251, DHCR7, TRIM11, NLK, PHKB, SYNGR1, PLEKHG4, RPL22L1, CAPS, TRAK1, SECTM1, EFTUD2, THAP5, WWP1, RPS15A, LYRM9, CKM, OR1G1, RASSF3, SPTBN2, RANBP10, MLIP, COX20, WFDC3, C18orf32, CRTAP, MAPK7, ZSCAN25, SPTAN1, NOS1, IQCE, DDX60, PRKCSH, SNX13, FXN, PMPCA, FER, SCN4A, GFRA2, ITIH1, PRAME, NHEJ1, FRMD4B, ASPH, ZNF713, GPRC5A, ALDOA, MFSD6L, UBE3C, EME1, FOXP4, ATP13A1, EEF1A1, STARD3NL, BIRC6, ARSD, SLC9A9, HEY2, ARHGEF2, MLH3, ST3GAL1, GPN2, GADL1, CCR4, MARS1, REEP6, CMTM4, LCA5L, CAPG, CARD10, FAM50A, ICE2, H1-2, MDN1, RAB7A, ZC3H11A, SELENOH, DGKE, DNAJB1, ATG13, TSTD2, ZNF496, TPO, UBTD1, SMNDC1, KRTAP13-4, STAT1, NTAN1, CNPY3, AKAP9, BMPER, NCAN, NPLOC4, PUF60, SAT1, UTP11, CDK15, HSD17B12, IL17RB, FZR1, TRIM58, C11orf52, TNR, PRUNE1, SV2A, ARHGAP17, SH2D1B, ZNF561, BTBD9, SLC5A6, IFI27, TSLIG3C, SUMF2, TEPSIN, FSTL3, PRR14, NOL9, DNHD1, ATP5MC2, HSP90AA1, ZNF28, SRARP, PRCD, ELAVL1, NACAD, AKT1, MYO1C, SPPL3, PREPL, ZNF573, BARHL1, GOLGB1, ABCC3, GMPR, MELK, HNRNPH1, ABCA1, SVIP, HDAC6, NOTCH4, ZNF318, FMNL2, PRKACG, ST14, PRDM15
Column: 41419_2022_4530_MOESM11_ESM.xlsx-dn_Colorectal_CSCs_vs_bulk_cell-Unnamed_1
Caption: derived from CSC-pCRC1, CSC-SW480 and their corresponding bulk cells are included in Supplementary Table **2**  Supplementary table 2

Paper: PMC8814143
